Paper: PMC12202495
Source: Rummagene, which extracts columns of genes from supplementary tables. Genes are given as human symbols even where the study used another organism, and not in the table's order.

Column: fnana-19-1607396.nxml-TABLE_1-Unnamed_0
Genes (6): COXFA4L2 MT-ND1 NDUFA9 NDUFS1 SDHA SDHB
